Paper: PMC10321382
Source: Rummagene, which extracts columns of genes from supplementary tables. Genes are given as human symbols even where the study used another organism, and not in the table's order.

Column: suppl_material_ddad086.pdf-1-locus
Caption: genome-wide significant associations were detected either in the maternal (Fig. 1B) or fetal GWAS (**Supplementary Material, Fig. S1**)  Click here for additional data file
Genes (12): TET3 LRATD2 EBF1 COL27A1 HLA-DQA1 KDR GDAP1 ZBTB38 FBXO32 LPP ADCY5 IL1A

Column: suppl_material_ddad086.pdf-21-TFAP4
Caption: genome-wide significant associations were detected either in the maternal (Fig. 1B) or fetal GWAS (**Supplementary Material, Fig. S1**)  Click here for additional data file
Genes (7): HIVEP3 FAF1 HAND2 MRPS22 SPATA6 LRP5 LSM3
